Paper: PMC10599805 (part 3 of 18)
Gene lists read by software from the paper's tables and supplementary files (Rummagene). Names were converted to human gene symbols, whatever the organism studied; row order is not kept.

Column: res-133-791-s001.xlsx-All_Cell_Types_DEG-Smooth_Muscle
Genes (2324): PREP, TTLL3, STX7, CDH13, TENT2, EEF1D, RAPGEF1, PDK4, ANKRD36C, MIA2, CNTN4, ENTPD1, DSCAML1, BLTP2, AREL1, DENND4C, DTWD1, KCNQ3, PPM1D, PI4KA, SLC25A16, CPED1, SPINT2, MAP3K5, SMTN, TBX15, CDH6, TRAPPC11, DOCK1, TRPA1, HIPK3, PHF20, RTTN, HBS1L, USP4, BDP1, HECTD2, RALY, ADIPOR2, PIK3C3, CSRP1, ZFYVE16, NFAT5, FAM193B, PLXND1, ATL3, HDDC2, PRICKLE1, TM9SF3, C2CD5, TIAM2, WARS2, PDE1B, DISC1, UBR1, PDE10A, PHF11, EP400, ZNF76, AFF3, TTC7A, ABCA10, MYO1D, SMUG1, LRP6, EDA, ABR, TAGLN, PTPN2, NPEPPS, CFAP97, GRID1, RO60, SRRM2, ACTA1, NF2, FBXL3, SNED1, DVL3, AKAP8, NPIPB4, SAR1A, RHOBTB3, TTLL7, NLK, WDFY1, SLC16A3, H3-3B, COL6A1, SLC33A1, BAZ1A, NUDT5, DIAPH1, PGF, CDH8, MMS19, CRISPLD2, FGF13, GPSM2, ATG7, NDUFS7, GNA12, ZBTB7A, ADGRL3, EPHX1, ANKS1B, TRA2B, NPRL3, DTNA, CENATAC, CMYA5, COL6A3, PRKRIP1, SNX25, ACP1, UHRF2, DECR1, PACS2, MAP3K2, LDAH, ZNF490, BRD1, FRMD6, C2CD3, DLG2, PBRM1, GALC, STUM, CSNK1G1, PLOD1, BBIP1, ARMC10, NAA50, YWHAG, EFR3A, PLCL1, JAK1, RNPS1, CCDC7, TSHZ2, TSLIG1, RPS15, ZNF592, SLC25A4, WSB1, PRP4K, STIM1, CRCP, DDX17, PLEKHG2, ZMYM4, CCN4, CREBRF, FLT1, RPL21, RPL14, NAALAD2, FBXL13, AGBL5, TSHZ3, VDAC3, POU2F1, NR2C2, NPAS3, PHLDB2, NUP54, MIDN, CAND1, ZFR, SPOP, SPIDR, SEPTIN10, RBBP7, GNAS, AMZ1, CMIP, LMF1, CHPT1, CNNM2, MBD2, ARHGEF10, RPS13, SREBF2, ABHD2, SMIM7, RANBP10, XRRA1, TNC, LPAR6, RUNX2, PPFIA1, TMOD1, LIMS1, CTIF, PPIP5K2, RASGRP2, SLC37A3, SLFN5, SCML1, CYRIB, MTM1, VPS26A, RPL13, PCNX4, DENND2C, USP54, ARHGAP15, C2CD2, DYRK1A, NSF, EPB41, CPSF6, PTK2, XPO7, PRKCA, OSMR, MGST3, CCM2, RMDN1, MARK3, MICAL3, SLC7A6, AGAP1, BMP1, EPB41L4A, SMAP2, COPG2, DNAJC27, CTNNA1, PRMT7, FGF14, RUSC2, UQCRC2, NAALADL2, MRPS21, PMEPA1, PAFAH1B2, ZKSCAN1, NUP155, GTF2IRD1, RPL37, HSPA5, ACAT1, TOP2B, RPL17, TRIM2, TRIQK, DIPK1A, SLC16A4, MYOT, IREB2, CIRBP, REPS1, EPRS1, PRRT2, AGMO, ADAM10, STAM2, APTX, SIAH1, STIM2, SELENOO, SPDYE5, SYN3, CPE, CARD8, PSMD9, BTBD10, TATDN1, FBXW8, ADK, ASPH, CBX3, GUCY1B1, SPRED2, ZNF207, PSMA1, PDE7B, CELF2, MX2, SATB2, PTPRG, SPECC1L, ERICH1, WTIP, ADARB1, UNK, EAPP, ZC4H2, PCCA, USP13, ID4, PRELID2, GABRB2, RNF11, DNAJB14, TAB1, SRSF3, PLS3, PAPPA, PIGN, RYR2, SP3, CAB39L, TRIM56, RPS6KB1, SDAD1, C1S, SNX3, RUFY2, RB1CC1, ZNF385D, PPP1R12B, ECPAS, LITAF, MCCC1, FILIP1L, PPP6R3, MLLT10, DHX36, SLC60A2, SUPT5H, KHDC4, CABIN1, SH3BGRL, STAU1, MORC2, MCTP1, SMC6, ZNF565, IL6ST, TP53BP1, RCN2, TCAIM, TRIP4, TRAF5, LEPROT, UMAD1, DLC1, RAP2A, ZBED5, MTCH2, TMBIM6, CNN3, LARP1, VPS33A, CDC42EP4, EZH1, HCFC2, TNKS, SLC22A3, SRRM1, GOLGA3, CDKL5, RAP1B, EIF4ENIF1, PTCH1, SYAP1, AP2A1, MNAT1, REEP5, AGBL1, TBL1X, SPPL3, TBC1D23, CAP1, CNR1, DUOX1, RSBN1L, COX4I1, PPTC7, ATP5MC3, SMC5, KIAA1671, SUMF2, TMEM14B, LUC7L, SLC8A1, CREB3L2, ATP5F1C, HBB, QSER1, MOB1A, UBE2V2, HERC2, RCOR1, SLC12A6, EHD2, SLIRP, SEC61A1, SH2D3C, ANO6, B4GALT5, TMEM230, VMP1, CAVIN3, ZEB2, DNMBP, MAP4K4, NRP1, CNOT12, CNGA1, DNAJC1, ABHD5, ILF3, FARP2, IRAG1, AGAP3, OXR1, ZRANB2, ATPAF1, KIAA0586, DYNC1I2, RELCH, CHCHD10, GRK3, CHIC2, ADGRL1, LAMB1, FRMD4A, OBSCN, EXT2, ZNF430, HDX, CMTM4, MAP3K3, OMD, P4HA1, RIN3, APOOL, GPATCH2L, MLLT6, CANX, COL25A1, CSNK2A1, INTS6, DAB1, PKNOX2, BAZ1B, ACO2, TAOK1, XPO4, CDK8, NUCKS1, ITGAV, RIMKLB, SEPTIN4, PCSK7, GREB1L, TBC1D22A, SIPA1L1, CDC42, RBPJ, PTPN11, RAD54L2, PRPF6, DGUOK, EIF2AK2, PCF11, USP24, KMT2A, THUMPD2, KIAA0232, LSM8, ZFP36L1, EXOSC3, HEATR5A, BMPR2, POLK, NAA25, NIN, EMP1, KLF7, GNAI1, DDX5, TPM4, PDZD8, AAGAB, ZFP64, MPRIP, NDUFS5, CTDSP2, EIF1, CLK1, YLPM1, FBXL5, ZNF394, ZEB1, NR4A1, POLR2B, TRAPPC10, FMNL2, MAPK6, RPL4, SNX6, GGNBP2, IFT43, SMG6, SCAPER, PHF2, PDE8A, CRYAB, TNRC6A, ADIRF, PPME1, LARP4B, FOXK1, GALNT18, RBFOX2, ENPP1, RPS16, EIF2AK4, TMEM67, G3BP1, CDRT4, NEK7, ERBB4, NIBAN1, NUP98, ATF1, ZFP14, ZNF253, CCSER2, ATAD5, ATG16L2, RPL13A, SWAP70, MAP3K13, EIF3H, ATXN10, MINDY2, CHST15, SLC30A5, FCHSD2, RPL23, DPYD, ERMP1, FNIP2, ZMAT3, NRDC, DDX6, UBE2H, RPS26, ARMC8, ZBTB38, PRPSAP2, FBXO32, FABP4, DCP1A, PHTF2, PDE1C, RPL18, EIF1B, NT5C2, SH3KBP1, URGCP, PNPLA8, DES, CBFB, RPL26, PIN4, AAMDC, ZNF765, GATAD2B, PREPL, UBE2G1, EEF2K, YWHAQ, AGL, MMP24, TM9SF4, LOXL2, ACAD11, TENT4A, STX6, ZNF248, AUH, TJP1, TIMP3, AFG1L, COL4A1, TAF3, EPC2, TTBK2, ADCY5, NOVA1, ADGRB3, NID1, FOCAD, RNF24, HABP4, WAC, WNT2B, KLHDC2, GBE1, CSGALNACT1, AP3B1, WRN, TRPC4AP, R3HDM1, NIPAL1, DENND5A, MAPK8, ST3GAL2, PDS5A, PLCE1, STAG3, CDYL, HEXIM1, ADAMTSL3, PEBP4, COX6A2, CSPG4, WIPF2, GPD2, RPS11, ARHGAP6, PSMD1, FRYL, FARP1, ATG2B, STAU2, FAM3C, POR, CLEC16A, MAPKAP1, ZNF75A, TRAPPC6B, PSD3, ZNF362, GULP1, SLC7A2, PDE5A, CCNH, XIRP2, MAPK14, INPP4B, LUZP1, ASMTL, SESN1, COIL, MAP3K7CL, GANC, AGPS, WASL, NIT2, ESAM, ATP11A, CDH11, CYB5R3, VPS13B, AVEN, ZNF577, CRTC3, CCDC171, P4HA3, MFF, BTD, CD99, SEC24D, FCHO2, ADH5, BSDC1, SPDYE2, ATN1, STK38, INPP5B, ETV6, NTN4, BCOR, ZNF652, ATG13, CTDSP1, GARNL3, WDR26, ACSS2, TMT1A, RAB5A, MPPE1, PDLIM7, UGGT1, KPNA1, TMEM245, CNOT10, EIF4G3, ZSWIM6, PDCD11, SRA1, BNIP3L, RAI14, ADAMTS4, DOK6, FGF1, HYCC2, PPP1R12A, FUBP3, SYNRG, OPHN1, SMARCA4, CCDC12, TPR, MYL11, TM7SF3, RCAN2, RB1, NFE2L1, RPL10, CLIC4, COL12A1, LPIN1, DYM, LMNA, TMEM38B, BMAL1, CCDC18, VTI1B, CMSS1, TRNP1, VWA8, EPB41L1, TUT7, PEX3, NOP58, INKA2, CLSTN1, HNRNPL, CXCL12, BCLAF1, HOOK2, APOLD1, RUFY1, RBM27, ZC2HC1A, DICER1, ALG13, RAP1A, CIAO1, ENPEP, SUCO, ANKRD10, TGFBI, RAPGEF5, LARS1, ZZEF1, MUS81, DOCK8, TAF7, ABLIM1, FN1, STARD13, BCAR3, PLSCR4, RNF19A, SARNP, MARF1, ABI1, TBC1D16, NAPEPLD, ATP8B1, SUSD6, BCL9L, NBPF12, MYLK, RALA, NRDE2, PPP6C, ABL2, RUNX1, R3HDM2, JUND, KLHL5, RPL18A, SLC35H1, DYNC1H1, TMC6, ZNF326, GAB3, MRPS31, ZNF43, MEF2B, ANKUB1, CSNK1D, SOS1, ACACB, RPL10A, SCAF11, LAMC1, PDGFRB, MAML3, GLIPR2, UBE2B, PUDP, SKAP2, UQCC1, ZNF337, DMXL1, CCDC3, TPCN2, ACOT9, KIF1B, KRR1, TMEM165, ARHGEF7, HDAC8, TMF1, RNF111, VPS8, KCNQ4, L3MBTL4, SIPA1L3, RIPK1, NCKAP5L, NFATC3, ANKRD28, CA5B, ARHGAP42, GLG1, SLC38A9, EPHA3, TGFB1, ANKRD29, DMPK, MAPRE2, PRKD1, NIPSNAP2, NCK1, PLN, NKIRAS1, NPC1, DHRS3, PARL, CHST11, WDR44, ATP1A2, FOXO3, TSTD2, MRPS5, TBC1D19, SORBS2, MAPK1, PHACTR4, TOP6BL, PABPN1, RHOA, TLE1, LPP, HOXD3, SMARCA1, KPNA3, DDI2, MLH3, FAM168B, ARHGAP17, BOD1L1, NKD1, HP1BP3, PRDX6, ARMH3, SVEP1, SLN, ITPR2, DST, RPS18, CEP57, PRKCH, LRRC37A2, UBE2J1, RPTOR, GPCPD1, PRKCI, KIAA0040, TBCA, ANKRD6, DOCK11, LRRTM3, PPP4R1, PELI2, SEPTIN2, CUX1, CSRNP3, ADAMTS1, MTHFR, CHD9, ARID5A, ZBTB1, SMARCA2, SF3B3, PPARA, PAPOLG, ANTXR2, RNF180, TMEM87B, SQSTM1, HELZ, STX12, MORF4L1, PCMT1, SH3PXD2A, MPDZ, FAM204A, FKBP5, PGK1, NMD3, NDE1, PEAK1, DLST, TAMM41, NEB, ZC3H14, WAPL, FAM149B1, SMIM12, ZNF785, MYOM1, RIOK3, ARMH4, COA1, SVIL, KCNJ8, PDLIM3, ANKRD13D, C11orf58, CYSTM1, OPTN, ORC3, TRPS1, IPO8, NECTIN3, FBXO34, RIN2, BRD2, PPA2, PWWP3A, GSN, NR6A1, GPALPP1, TOP1, MTF2, CSNK1G3, PTP4A3, CS, ICA1L, RAD23B, PSMA3, DENND2A, ANAPC1, CLCN6, RBM28, MRRF, MCC, ARHGEF11, CNBP, MAT2A, OPN4, SELENOF, ZDHHC21, RAB3GAP1, AKAP10, CDK13, FGGY, CBL, ADRA1A, FAM120A, MED4, KDM6A, GTF2IRD2, SAMD4A, PRRX1, MYSM1, TNFAIP8, SCFD1, INPP4A, PKN2, MAP3K4, TRNT1, EIF3A, SUFU, TXNRD1, ECHDC2, RTN4, RBBP4, SGMS1, PPP3R1, XXYLT1, PICALM, ASCC3, PATJ, CACNA1A, KANSL3, PDLIM1, TMEM63A, SSBP4, CASQ1, ZNF700, PDZD2, FBXL20, SLC24A3, BCL2, CFAP69, FOS, ATP5PF, NAMPT, PPM1L, ATXN2L, PREX2, LARP4, MGLL, HEYL, MAPK10, CD63, MICU1, SMYD4, WWTR1, UPF3A, SRP14, MTFR1, GTF2I, PPP1CB, SLC16A12, INF2, SDHD, HBP1, PSMC6, ARL6IP6, PHF3, SCN4B, NUP85, MCAM, BTBD1, ANKRD16, TYW1B, ATP6V0A1, NUP214, ZNF438, VTI1A, RAC1, TEAD1, TACR1, RHOJ, MEF2D, SNW1, CDK18, PSME4, PLXDC2, HSPB1, WDFY3, PUM2, STAT3, RNF170, TET2, MYO1E, RIGI, EDNRA, DNAJC6, ITSN1, ELK3, FBXO38, SCAI, AKAP8L, GNPAT, TNPO2, CARM1, GLCCI1, ARPC1A, RNF152, ARRB1, TNNC2, CDK6, ADAMTS9, RERGL, GAS6, WWOX, SLC6A16, ATAD1, KIFAP3, FTL, CEP192, EGR1, TASOR, DSE, MRC2, MED6, ORC5, KAT6B, TRIM44, POLG2, ADSS2, SENP5, VIRMA, HACL1, BMERB1, SLC35D1, INO80D, FOXJ3, RPA3, ANKIB1, WNK1, HNRNPH1, SMIM14, LATS2, SMURF1, RER1, RSRC1, ACO1, MTRR, QKI, SLIT3, MEOX2, OXCT1, APBB2, DCAF8, APPL2, ATF6, ARID1B, GAPDH, SLC13A4, GPATCH8, SYNPO2, NR1D2, KDM1A, EP300, BMP5, TMLHE, MON2, ITPKB, PAM16, CEP290, ASH1L, MAP2K1, SOBP, KLHL22, COL4A3, HSDL2, ZNF618, ANKRD46, TRIM33, MTERF1, SYTL2, ANKMY1, DZIP1, SYT1, LSM14A, TANGO6, CYCS, PSMB2, TFCP2, PPARG, NEDD4, ZBTB46, RPRD2, RAB11FIP3, FNBP1L, PABPC1, SS18, ACTN4, XPO1, ICE1, FAM133B, RBIS, RPL11, TGFB1I1, JAZF1, PPP2CB, ABL1, RBM25, UBAC1, TRAK1, ZNFX1, NFASC, CCDC102B, SCAF8, SORBS3, C1orf21, MTMR3, ZMYND8, KDM3B, KIFC3, LRBA, ISYNA1, LDB2, RALGPS1, FAM219A, TSC22D2, ASPSCR1, RAB21, MAP4, MPC1, PTPN1, LMBR1, OTUD4, LPIN2, STRIT1, MGMT, MFN1, ASCC1, UIMC1, TTI1, DLG5, ADGRL2, TBC1D8, CARMIL1, TIAL1, TBL1XR1, THRB, ARPC3, NAP1L1, RERE, USP48, OSBP2, RPS21, VCL, CABLES1, KDM4B, BCAP29, CHSY1, TMEM62, ANO10, OSBP, ZNF423, MOB3B, ZFYVE9, MBTPS1, FAM193A, ATF2, MKLN1, STXBP4, SLC12A2, NREP, RPS8, POU6F1, NDUFA10, SPDYE21, TCF20, HNRNPC, NUFIP2, TMTC1, IQCB1, GOLGA4, CEMIP, LUC7L3, MYH2, CACNA2D3, CDV3, CEP350, TMEM184B, ZSCAN30, PRKG1, PML, STAT4, IKBKB, FMO2, RHBDL2, EXOC1, RAVER2, ELF2, MTHFD2, CERS6, DDX50, LCAT, PANK3, TRIM23, COMT, RPS28, CYP7B1, UPF3B, KATNIP, NR3C2, ARFGAP3, EHBP1L1, UBA2, CRK, RYBP, RARS2, LYPLAL1, NSUN6, NHS, SNTB1, NARF, SIN3B, RFC2, ARL8B, TNNT1, ZNF611, USP33, PER2, STAT6, RPP38, QRICH1, FPGT, RNF146, PRPF40B, SLC10A7, HDHD2, DDAH1, OLFM2, ABCA1, TNS3, SNRNP200, FUT8, USP53, KANSL1L, FOXP1, WDR20, TRIP12, ZFP36, WNK2, UBE2W, RASAL2, GLS, ARHGEF18, PHLPP1, MAN1C1, TBCD, CLSTN2, COMMD1, PSEN1, SLC4A5, ABHD8, CCDC200, ZNF197, UBE4B, UBXN4, PDLIM5, YY1AP1, KHDRBS1, BMP2K, MSI2, PPP6R2, TRABD2B, USP9X, USP7, RHD, GPR107, DAZAP1, CREBBP, KIZ, CSTPP1, TMEM181, USP25, IL1RAPL1, EHD1, INTS10, ZNF91, PGM5, LPGAT1, ORC4, GSPT1, TIMP2, RNF138, ANK2, UBP1, SFXN1, EPN2, ATXN3, NSUN3, GFOD1, TBK1, ABCB10, KIFBP, SPIRE1, RANBP2, SYMPK, RABGAP1, PDCD6IP, STMP1, NBPF11, UQCC5, ANKRD23, FOXN2, RNF115, UBE3D, MBD5, CRIP1, AP2A2, AFAP1, ECI2, CRIM1, USO1, ACER3, XPO6, MTOR, MRPS25, SNTB2, HGF, MRPS27, MOSMO, RICTOR, UBC, MED27, GPATCH11, RNGTT, TULP3, TENT5A, ATP5PO, TTC17, EIF4B, SULF1, CHCHD2, PDE3A, PSMA2, CHUK, DDX21, ARHGAP1, METTL15, PTPN13, SEMA5B, CYTH3, NEXN, CAV1, RALGAPA1, MXI1, FARS2, EEA1, LGI4, PRKRA, ARHGEF9, SUPT20H, ATM, GADD45B, ADAMTS2, BCL2L13, RDX, PAM, EPC1, DENND4A, MTFMT, TOGARAM1, RAD51B, PPM1E, VAPA, KAZN, SCYL2, ZNF292, RPL7, UBAP2L, TAOK3, ZCCHC7, CROCC, MCPH1, MLIP, ZNF718, TAF1, PPP2R3A, PHAF1, IFRD1, NDUFV1, IP6K2, H3-3A, FRK, PCNP, PHKG1, SEC23A, TBX2, INTS4, ATP5F1A, PLEKHH2, RNASEH2B, HDAC4, HNRNPM, ATF7, COPS2, NFIX, HBA2, SAP130, CAMKMT, AP1G1, ARHGAP44, AMBRA1, LIMD1, FXYD1, RPS19, TCF3, BACH2, TEFM, CAB39, UBE2D2, CLIP4, GMCL1, EFHD1, UGGT2, DIP2B, DMTF1, FMNL3, YWHAE, DHX29, MEF2C, NPNT, DPY19L4, PRMT2, VPS39, NUMA1, CSDE1, CEBPZOS, OPA1, ZDHHC20, ITFG1, CTCF, MPHOSPH8, ALG14, LZTS1, CD9, KDM5D, DSTN, CC2D2A, RPL27A, PI4KB, ILRUN, PBLD, CAND2, DPY19L2, PEX14, CAMTA1, ATXN7, IMPA2, LIN52, ZRANB3, TTC1, EFCAB13, REEP1, ACBD3, CADPS2, INVS, ANAPC4, JAM3, NELFCD, SDCCAG8, FAF2, RETREG3, PRPF8, SORT1, VEZT, CCNT2, WASHC3, DHRSX, DDHD2, FHL3, MTSS2, SEPTIN11, RASA1, MYO1C, ZNF521, AVL9, GNAI3, PAWR, DAZAP2, IGFBP2, RSRP1, ABCA5, ANKRD26, SGIP1, CLASP2, REM1, RABGAP1L, NXN, EIF2B3, MYL2, GATAD2A, BCL2L1, COPS7B, CRPPA, PPP4R3A, EBF1, ZSWIM8, SETD5, CSTF3, STRADB, FUS, VPS51, REV3L, TTC14, LPL, NCOR1, DAG1, ZNRF3, RPGRIP1L, PKP4, MGAT5, G2E3, STK38L, SLC15A4, DNAJC2, MBTD1, SOCS7, EEF1A2, COPB2, HRC, SEPTIN9, ANO3, TBC1D12, PTMA, LIMS2, COL14A1, MDM2, MAP2, GAB1, CCDC57, ZNF704, RALGPS2, KLF12, LRCH3, SLC25A12, ARID5B, ATG5, ARFGEF2, RBM33, ACTB, SF1, PILRB, NBEA, MT-ND4, ADD3, PPHLN1, PPP2R3C, RPL6, PJA2, PRICKLE2, ARMCX5-GPRASP2, AHCYL2, ANAPC16, TMEM260, FBXO42, SLC35E3, YPEL3, COG7, PLXDC1, TXNL1, NSMAF, CPM, CASQ2, UACA, PCBP3, TUT4, ASPN, RALGAPA2, ZNF33A, MIER1, ERGIC3, AGAP2, ARL17B, COL1A2, SDHA, ADAMTS12, GUCY1A2, DLGAP1, YTHDF3, PLEKHA4, ITGA1, EFHC1, MPP7, CD36, MT-ND4L, PYGM, ERI3, SNX29, CDC73, SESN3, CEBPZ, ITIH5, CREBZF, CORO1C, WDR11, SEC11A, MAP3K20, LDHB, DNM2, AQR, NDUFAF6, LAMA4, MYO15B, COL3A1, SLC38A6, U2SURP, CHFR, CMC1, RNF130, LIN7A, RNPEP, ZNF518A, TTC19, RAB12, HOXC6, RUNX1T1, FAM20C, TOB2, ADAM33, TRERF1, MYADM, YBX1, IARS1, DERA, FTO, BLZF1, CRADD, PGCKA1, RPL30, ACTR10, SELENOW, MAN2C1, XRN2, SLC66A3, RNF145, NPHP3, CIRSR, UQCRQ, SCN3A, APPBP2, HIVEP3, ZSWIM7, SENP1, ABCC9, KPNA4, NGLY1, LTAP1, SND1, TBC1D2B, RABL6, PARD3B, TPRG1, DRC8, RNF38, MAST4, PHF20L1, AARS1, TCAF1, PRKD3, FBXL7, SLCO3A1, COL5A3, ANKRD44, ANGPTL1, ATP5MG, LBH, NECTIN2, SLC38A2, PIP5K1A, PCDH9, B2M, UBE2G2, PLXNA2, SNAPC3, BCL6, CHN1, ATP1B3, ABLIM2, BRF1, ARB2A, HPS3, PER1, CLTCL1, MAGED1, AHNAK, NME7, CDC37L1, EEF1AKMT2, TACC2, PIAS1, TTC28, ERH, BLTP3B, TRPC1, MSN, RBM20, NUCLEOLIN, MAP1B, SETDB1, ELF1, ENOX1, TMX2, KCNMA1, COL21A1, PHC3, GIT2, SSBP1, GAB2, ANGPT1, MYH7, ERBIN, RERG, AHCTF1, EVL, FAM177A1, PARP8, TDRD3, PARP6, ATR, RARB, PHLPP2, VGLL4, NFIA, PITPNB, CERS5, ACTN1, STXBP3, AFF1, CCND3, FBXO22, ARHGAP28, FBXW7, FBLN1, RBMS2, KIDINS220, SLC25A24, NR2C1, PLCG1, GMDS, FBXL17, UBE2Q2, RIF1, HECTD4, ATE1, VPS45, NCK2, THOC2, NF1, KIAA0825, AMOTL1, RNPC3, ANXA4, FRAS1, ZNF544, CDS2, STAT1, MYH10, SRPK2, TNRC6C, PROSER3, FHIT, ATP1A1, P4HB, DMD, SLC38A11, CCPG1, MINDY3, CNOT6L, AKT3, UBA52, AASS, TNPO3, PARM1, PDSS2, PTPRJ, ZNF532, VIM, HOXC8, KLHDC1, EBF3, ARHGAP26, HNMT, ZNF37A, CEP43, SP100, TTC21B, GJC1, DCBLD1, AK2, ARHGAP35, KIRREL1, NACC2, ACSL3, CDK17, SUPT6H, PLEKHA1, SMYD3, ITGA8, UBE2V1, RBM17, TNNI2, STX16, OLA1, PLCB4, TLK2, PTPRK, C6orf89, KANSL2, AGO3, TMED10, GATAD1, PBX3, PIGL, TENT4B, SERPINB6, TPT1, LASP1, SOX13, TRIM26, USP3, BCO2, CREB5, BCLAF3, SF3A3, INTS12, NFU1, EEF1A1, C5orf15, COL1A1, SSB, RAB22A, SDHAF2, ADD1, STAC, RPRD1A, PCBP2, COPA, ZFHX3, CRYBG3, UQCC6, ALPK1, MARK1, ERP44, CCDC82, KLC1, UQCR10, TRAPPC9, SNX4, ASB3, PLPP3, CALCOCO1, MAK, MME, HNRNPA1, LRRC32, STAG2, ZNRF1, NPM1, LMOD3, SUSD1, MYO10, ANKRD12, KIF5B, SECISBP2, ADAM19, NFYB, SDK1, APC, ANGPT2, RAB7A, SEC63, ADGRA2, ZBTB7C, ROBO1, TMEM263, NGF, MRTFA, DDX1, SMARCA5, FHL5, SIDT2, ZNF431, ORC2, PPP3CA, LRRC28, ANXA2, ENTPD4, PROCR, FAM120B, SLC4A7, CPNE8, UBE2K, ZNF507, MYOCD, KANTR, ROCK1, RBM23, ARMCX4, FOXRED1, FUBP1, TESC, AK3, TNK2, HERPUD2, GRIP2, SMARCD3, EMP2, HEG1, NES, CCNL1, RIMS1, TMEM117, ZNF562, MED15, NUP160, ATP10A, ATF7IP, EXOC6B, FEZ2, SSBP3, SORBS1, MRPS28, CASC3, NCBP3, MCM3AP, OTUD7B, MTA3, DCBLD2, RTN2, SEC22B, TBC1D4, SEC14L1, ORMDL1, IL7, CEP120, TEAD3, KANK2, FAU, MVP, TYW1, PDE4D, S100A4, NSD1, MKNK1, SERPINI1, HEXA, SPTBN1, ACSL4, TCF7L1, ITGB1, ZBTB35, SCAMP1, ZNF516, TPST1, AXL, TTN, RASA2, CHKA, RAB1A, CNIH3, KIF27, CPEB2, MOB1B, CHD4, POM121, DENND2B, LPIN3, RPS23, BRWD1, FLOT1, PAFAH1B1, SLC12A4, DDX24, HEY2, SPPL2A, ZFPM2, AAK1, ARFIP1, MAP2K6, CHD6, COL5A2, NRAP, LUC7L2, PARG, AFAP1L2, IL34, GUCY1A1, RBM18, PRKACB, CEP162, MTDH, PTPN9, PDE4C, SOD2, PPARGC1B, PKIG, FAR2, CAMK1, SLC39A11, SMARCC1, PRR14L, ZNF586, CDC27, HLA-A, KLHL41, ZHX2, FAM162B, RPL31, RECK, TYMP, FNTA, ZFC3H1, GPER1, RNF217, USP22, LRRC8B, RANBP17, TMEM39A, MIGA1, TSPAN15, DOCK10, TRAK2, ZNF493, LHFPL6, PPP2R5C, CD46, MBTPS2, DDX18, FHL1, U2AF2, CHURC1, STX5, POLG, SYNE1, N4BP2L2, JAG1, THOC1, FOXN3, MAGI2, MT-ND5, NUBPL, CTNNBL1, MEF2A, LIMA1, CHD1, KLHL7, SLC2A3, FKBP3, COPE, ING5, NFIC, DZIP3, SLC25A26, LRRC37B, STT3B, PIGU, RPL35A, NIPA2, ZNF512, ATG10, RBMS3, DYNC1I1, DNHD1, MIDEAS, PIP4K2A, PHLDB1, DPH6, ZDHHC14, NFX1, TAF2, BHLHE40, ZNF316, PIK3CB, PHF14, GLI3, ACTG1, CEP70, TMEM51, PUS7, FOXK2, ADPGK, STRADA, ARID2, RHBDD1, STK39, KPNB1, ZCWPW2, PRRC2C, CTSZ, OCIAD1, TTC3, SPACA6, SYNE2, SGCD, ZNF780B, TXNIP, MCU, EPS15, UBAP2, ARMC2, IGFBP4, DCUN1D1, AATF, CPEB4, MAGI3, LMO4, ACYP2, PCED1B, SPDYE1, PLD1, MYOZ1, RPS12, TOGARAM2, DEK, USP16, PAMR1, TUBB6, ZNF235, TAPT1, ZNRF2, SNX13, TERF2IP, LMOD1, CEP112, SPRY4, BRWD3, TACC1, CARS2, SCFD2, MINDY4, BLTP1, CRLF3, CCN1, ARHGAP24, AGFG1, WDR41, PAPSS1, MYL12A, CDHR3, OSBPL3, RPL24, CFDP1, TSC1, LNPEP, HS6ST3, DSTYK, ANKRD13A, TFDP2, ATP1B1, RPL32, GGT7, YME1L1, MAD1L1, ARPC5, VCP, MBNL2, ZCCHC10, ZFX, PRH1, RPS25, ENSA, LETMD1, SFSWAP, TUBGCP3, KIF13B, MDFIC, TTC23, SLC25A42, SASH1, PSMD5, GNAI2, RPS9, NAP1L4, ABCC5, MB, ARPP19, ZC3H13, LPCAT3, NPLOC4, GNG12, CCDC93, PRPF40A, PRUNE2, ATP2A2, MDC1, BTAF1, RHEB, DTX3, IMMT, FAM227B, MTBP, YWHAZ, MAVS, TMCO4, SPART, NDRG2, HSPD1, RGS6, MED28, TCF12, ATXN2, TCHP, KLHL24, FBXL4, BRD4, FADS2, SYNC, HYCC1, TANC1, MYL1, SETD2, NUDCD3, LRMDA, TNPO1, SEC62, CACNA2D1, VPS72, APLP2, DOCK7, HES4, LAMA3, RAB6A, NPEPL1, STAT5B, ANKS1A, SLC25A37, IQSEC1, NHSL2, TET3, PDZRN4, INTS8, CDK5RAP2, ARL10, KLF6, UBE2N, CACNB2, UBTD2, PTRH2, ITFG2, GAREM1, VPS41, CCDC30, UBE2E2, ZBTB20, ZCCHC24, TRIM38, ADCY3, TUG1, SLC2A13, USP31, GALNT11, URI1, RAB31, TCF7, SLC8B1, CAMK2D, MYH9, ECH1

Column: res-133-791-s001.xlsx-All_Cell_Types_DEG-Macrophage
Genes (679): RCN3, BICC1, RASGEF1B, DOK3, IQGAP1, LAMTOR1, ITGAL, LIMCH1, EMB, CDCP1, PSMA1, IPCEF1, IFNGR1, KBTBD12, SMAP1, RFX2, STARD9, ZFP14, A2M, ACSL1, GMEB1, EVI5, TLR5, SLC40A1, SLN, CPNE2, EPC2, DPYD, ANKRD36, SNTB1, CAPS2, MARCO, ATOSA, TNNI1, RABEP1, EIF4G3, DAPK1, ARHGAP19, USP15, OGFR, LGALS9, MB, ALPK1, CDK6, KIAA1958, BCAT1, MBTD1, ARHGEF12, LHFPL6, HLA-DPB1, AAMDC, SLC38A9, PRKRIP1, ICA1L, ERCC6L2, ZNF493, STARD13, EPN2, PER1, SNX2, CLN5, SESTD1, STK38L, CPM, CERS6, ARID5B, NCKAP5, DNASE1, CDR2, RNASE1, SLC22A15, IKZF1, PPCDC, SH3BP2, DAPP1, TENT5A, ALG13, SPATS2, GNPTAB, IL6ST, CDC42, DTNBP1, CIRBP, SRSF4, RAF1, MUC6, ARIH1, DES, MDM2, KLHL5, MSL1, RFFL, DERA, ENO3, TFRC, DGKH, ARRDC3, MED27, TGFBI, LDB3, FKBP5, NPAS3, IRS2, NIBAN1, CA3, CKM, ANXA2, CD44, NFAM1, VCL, DENND4C, SH2B3, BMERB1, VPS29, G2E3, DSCAML1, TGFBR2, DAB2, HSP90AA1, ASAP2, DCAF12, GALNT7, ALCAM, CEBPD, HLA-B, ATG14, HECA, PLXDC2, KLF9, SGSM1, EHBP1L1, LMNA, APMAP, CYP4V2, SSBP1, PSD3, HIVEP1, IQGAP2, PRKCD, AGFG1, VAV1, EPB41L2, MOSMO, TMEM14B, PRP4K, DGKG, WDR7, TRAP1, IL15, FGFR1OP2, TNNC1, SHLD2, CEMIP2, KPNA1, FCHO2, MT-CO2, ATP2B4, CD163, FOXO3, ATP5PF, CLEC7A, HNRNPD, ELMO1, AGO4, SLC23A2, ME3, RNF150, FAM117B, CD37, NDFIP1, BMP2K, MT-CO1, ZNF41, RAB11A, SLC1A3, RALGPS2, SRGAP1, TNFAIP8, STRIT1, LENG8, PHC2, ST3GAL1, SH3BP5, WTAP, ABCA8, CELF1, SLC22A23, ANXA1, AOAH, ZNF710, KL, PGCKA1, MAML3, ACTR2, P2RY14, DYNC2H1, NUP205, ZNF169, FCHSD2, CROCC, RORA, KIAA0930, RUNX2, HIKESHI, STAT1, NBPF1, SCAMP4, ARHGAP15, MS4A4E, CLK1, ATE1, ZCCHC24, FRY, FXYD6, SGK1, NCF1, SMYD3, ABAT, KDM2B, SDHB, MPHOSPH8, F13A1, CREB1, CCDC149, RBL2, CD14, MAP3K11, CHST11, TNFSF13B, KLHL2, MFHAS1, DEPTOR, CCND3, SYNE1, TAPBP, RTN1, FAF2, TMEM273, CD33, TUBB6, SORT1, B2M, SH3KBP1, NAMPT, FMN1, ADAM28, SON, COLGALT1, CHD9, CTNNBL1, TPST2, ADGRL3, LPAR1, SPG11, MAGI1, ZBTB16, SLC15A3, RNF144B, PILRB, NPHP3, MT-ATP6, TFEB, CENPP, HLA-DRA, TRAF5, HDAC9, AGPAT4, PPP2CB, DTX4, TTN, PDLIM3, MT-ND5, OVOL2, PDE7B, SCYL2, RAPGEF2, DNM1L, HLA-DPA1, KIF5B, SH3RF1, STOX2, MICU1, LTC4S, PAQR3, PLCL2, OSBPL10, PTPRC, ATP6V1E1, PCGF5, HSP90B1, TGFBR3, PTK2, CHSY1, APBB1IP, SESN3, DST, ZMYND8, SAMSN1, EIPR1, ACACB, CCDC30, CD83, AUTS2, DHRS9, SCLT1, BCL2, ALOX5, LYN, FOXN3, MDFIC, ADAM9, STPG4, ASPH, TPCN1, KLF6, DOCK4, VRK2, TBC1D12, CFAP61, RNF145, LTBP2, PLXNA2, CUEDC1, ARFGEF2, FLOT1, PIGC, LPCAT2, NAV2, MRPS28, ZNF264, COLEC12, MAML1, IQCK, DLG2, PPM1H, HRH1, TRIOBP, IL16, CRLF3, CRYZL1, SPIN1, SAMD4A, MYH7, ARHGAP4, TBXAS1, RUNX1, PI4K2A, NCF2, FMNL2, HIP1, RBPJ, MAN2A1, DPYSL3, TRDN, VNN1, XIAP, PCNX1, TCHP, ST8SIA4, CALML4, PSTPIP2, MRC1, RBIS, CEP85L, ANTXR1, SLC48A1, ATP5MJ, FGGY, ZNF704, LAP3, ZZEF1, PABPC1, NAV1, BMPR1A, ACTN2, LRRC4C, OGFRL1, PMS1, SRRM1, URI1, SMAD3, CPPED1, RXRA, ETNK1, SEPSECS, DYNC1H1, SLC25A24, UGGT2, TTLL11, ITGA9, PTPRG, PMP22, ARMC2, BTRC, IL13RA1, PHACTR2, FXN, SLC24A1, LINC02798, RPL27A, CSGALNACT1, PDS5B, CAMTA2, DAAM2, ADCY7, PDE3B, LPIN1, MAMDC2, TNNT1, SLC39A11, P2RY6, PTGES3, ARMC9, C2CD5, ZMIZ1, ZNF117, FTCDNL1, CTSO, IFI44, CAMKK2, FRMD4B, MT-CO3, MGLL, DOCK8, DENND4B, TDRD10, ANKRD28, MAP3K8, TNS1, NLRP1, SLC18B1, KCTD13, VMP1, GLCCI1, SIPA1L3, IGF1, GKAP1, SENP5, RNF149, COXFA4, GNAQ, TLR2, ARHGAP25, CCDC141, RAB28, PLXDC1, RYR1, MAX, SPRED1, FAM222B, ZNF804A, USP13, PTPRO, TNFRSF25, ITGA4, GRIK1, HERPUD1, PSTPIP1, PTPN1, ELL2, CCNL2, ACAP2, GSTCD, SNCA, NHSL2, PDE4B, JAZF1, FBXO32, UBA52, GDPD1, SRSF5, DDX3X, TMC6, PLA2G15, PLEC, MED28, TAGLN2, SINHCAF, MAGI3, TRAPPC12, SND1, DGLUCY, UQCRB, WDR81, OXR1, HPGDS, ETV6, ATP8B4, DLEU7, PPARA, NAA25, PEPD, KCNK13, SSBP2, SPATA6, NFIC, DNMT3A, PDGFB, CDC42BPB, SESN1, TGFB1, UBAP1, DCAF8, STX3, NQO2, MAF, TRPM7, TULP3, EPS8, LILRB5, FAM219A, PLEKHG5, HLA-DQA1, LARGE1, SOX5, MAPK14, CELF2, DRAM1, FOS, PPWD1, PRCP, MT-ND3, KIF13B, SCFD2, CNRIP1, EPB41L1, CCSER1, ACSL3, LARP4, PIK3R5, FANCM, RGS18, RNF13, THRB, TCAP, SRGN, GLUL, SP110, PLD3, GIT2, TIAM1, ZNF83, UCP2, OSBPL3, ARHGAP26, ADAM15, SYNRG, STX2, CCDC136, RIPOR1, TRANK1, TPM4, PARP14, MYL2, PDE4D, FAR1, COMT, NRP1, WDR49, PPP2R5E, CYSTM1, YES1, CHKA, PRR12, JAK2, BORCS5, FARP1, CFD, GNA15, ZSWIM6, PDXK, NHLRC2, DCAF1, TMED10, GULP1, ANKUB1, DOCK10, PIAS2, PTPRJ, PHACTR4, PRR5, MS4A14, HPCAL1, VIPR1, RIF1, HLA-DQB1, PLSCR1, RO60, NUBPL, PLTP, MAN1A1, PKNOX1, SERPINI2, SMAP2, GNAI2, FGFR1, ACSL4, UNC13B, ALDH1A1, CCDC82, JOSD1, KNOP1, PICALM, FPR3, RPL37A, MAP4, ZBTB44, PDK4, ATP2A2, TNFAIP2, PSME4, LGMN, PLPP3, LSAMP, SLC38A2, CD200R1, HEXB, SPIDR, SYT1, ABR, FGD6, PRDM10, TTC7A, TMEM164, NABP1, GPSM2, PLA2G4C, FNBP4, ARHGAP12, CDK19, SIRAL2, TENM4, GFRA2, CACNA1D, TMUB2, ANKRD44, CTNNB1, MYBPC1, MSR1, CIRSR, RAB31, RAB6A, RNASEH2B, INPP4B, PRELID2, LYVE1, DNM1, CHST12, STIM2, EPSTI1, ELK3, LCP2, ZNF862, RSRC1, XXYLT1, GASK1B, DOK2, CAMK1D, PAN3, STAT3, TMEM236, CTSZ, COX6A2, FTH1, HMOX1, POU2F2, BLNK, CALM2, BACH2, CYTH1, NSMAF, NEB, MERTK, IFI44L, PARP12, INPP5D, MITF, NFX1, DPH6
